Gene lists read by software from the paper's tables and supplementary files (Rummagene). Names were converted to human gene symbols, whatever the organism studied; row order is not kept.

Genes (5): CD4, C5, C6, CD6, SLC25A5
Column: v1.xml-Table_1-Injury_level

Paper: PMC5392173
